Paper: PMC9263373
Source: Rummagene, which extracts columns of genes from supplementary tables. Genes are given as human symbols even where the study used another organism, and not in the table's order.

Column: fphar-13-919233.nxml--Genes
Caption: Common autosomal genes (Kim et al., 2017; Fais et al., 2021) are shown in **Table 1**  Common autosomal genes and PD sitesSNCAPARK3PARK5PARK8PARK11PARK13PARK17PARK18PARK21PARK22PRKNPARK6PARK7PARK9PARK14PARK15PARK19PARK20PARK23PARK12
Genes (18): VPS35, PINK1, UCHL1, ATP13A2, PLA2G6, FBXO7, DNAJC13, VPS13C, SNCA, CHCHD2, EIF4G1, LRRK2, HTRA2, PARK7, PRKN, SYNJ1, GIGYF2, DNAJC6
